Source: Rummagene, which extracts columns of genes from supplementary tables. Genes are given as human symbols even where the study used another organism, and not in the table's order.

Genes (9): CCL4, CSF2, IL6, IL10, CCL8, CXCL10, CCL2, CCL3, IL18
Column: crc-23-0122.nxml--Significantly_elevated_in_CRs_PRs
Caption: unique set of cytokines which were significantly induced in response to treatment with IL12 (**Table 3**)  Statistical analysis of cytokine profile changes after IL12 treatment within patient response groups. Cytokine profiles consisting of 23 different cytokines were analyzed for significant changes between baseline and 72 hours post-IL12 therapy within three individual response groups; PD patients (n = 9), SD patients (n = 9), and CR/PR patients (n = 3). Results shown include only the changes deemed statistically significant (P ≤ 0.05)CytokineGMCSFSignificantly changed in SDIL10VEGF-CSignificantly elevated in PDCCL3CCL4IL18TNFαCXCL10CCL8CCL2IL6IFNγ

Paper: PMC10777814
